Source: Rummagene, which extracts columns of genes from supplementary tables. Genes are given as human symbols even where the study used another organism, and not in the table's order.

Genes (7): BTF3, CEP95, CMC1, DBI, DDX18, DNAJC7, NDUFB5
Column: antioxidants-13-00867.nxml-Table_1-Gene

Paper: PMC11274268
